Paper: PMC10267068
Gene lists read by software from the paper's tables and supplementary files (Rummagene). Names were converted to human gene symbols, whatever the organism studied; row order is not kept.

Column: 12672_2023_710_MOESM2_ESM.xlsx-Supplementary_Table_1-Supplementary_Table_1_Summary_of_23_m1A_and_m7G_regulators
Caption: Additional file 2: Table S1. Summary of 23m1A and m7G regulators. Table S2. The characteristics of TCGA, GSE53625 and SYSUCC cohorts. Table S3. The activation states of GO and KEGG terms between three ESCC clusters. Table S4. GSEA of significant KEGG terms between three ESCC clusters. Table S5. Summary of 6 key prognostic genes
Genes (23): IFIT5, LARP1, AGO2, METTL1, SNUPN, YTHDF2, NCBP2, NCBP3, ALKBH3, NUDT11, FTO, TRMT61A, EIF4E3, YTHDF1, EIF4E2, TRMT10C, CYFIP1, ALKBH1, EIF3D, NCBP1, EIF4G3, GEMIN5, TRMT6

Column: 12672_2023_710_MOESM2_ESM.xlsx-Supplementary_Table_5-Supplementary_Table_5_Summary_of_6_key_prognostic_genes
Genes (6): C12orf56, LAMP5, RPA1, SLC2A4RG, BHLHE41, CHD7
